Paper: PMC12170637
Gene lists read by software from the paper's tables and supplementary files (Rummagene). Names were converted to human gene symbols, whatever the organism studied; row order is not kept.

Column: fphar-16-1604776.nxml-TABLE_1-Gene
Genes (6): PCNA, FLT1, PPP1R12A, GAPDH, MYH6, CDK2
